Paper: PMC8261504 (part 10 of 183)
Source: Rummagene, which extracts columns of genes from supplementary tables. Genes are given as human symbols even where the study used another organism, and not in the table's order.

Column: ADVS-8-2101458-s013.xlsx-S_Table_8_3_GSE21032-Unnamed_9
Caption: Supporting Table 8.3  Click here for additional data file
Genes (2392): A1BG, A2M, AACS, AARS1, AASS, ABAT, ABCA1, ABCA7, ABCA9, ABCB1, ABCC1, ABCC4, ABCC5, ABCC9, ABCG2, ABHD2, ABI1, ABI2, ABI3BP, ABL2, ACAA2, ACADM, ACADVL, ACAN, ACBD7, ACIN1, ACOD1, ACOT4, ACOT7, ACOT8, ACP1, ACP3, ACP4, ACSL1, ACSL5, ACSS2, ACTB, ACTG2, ACTR1A, ADA, ADA2, ADAM10, ADAM18, ADAMTSL3, ADAR, ADAT1, ADCY1, ADCY3, ADCY9, ADD3, ADGRG1, ADHFE1, ADI1, ADIPOQ, ADISSP, ADK, ADM, ADORA2A, ADORA2B, ADRB3, AFDN, AFG3L2, AGA, AGO2, AGO3, AGPAT1, AGPS, AGR2, AGRN, AGTR1, AGTRAP, AHCTF1, AHR, AIRE, AK4, AK5, AKAP1, AKAP12, AKAP9, AKR1C2, AKR1C3, AKT1, AKT1S1, AKT3, ALAS1, ALB, ALCAM, ALDH1A1, ALDH1A2, ALDH1A3, ALDH2, ALDH3B2, ALDH8A1, ALDH9A1, ALDOA, ALDOC, ALG12, ALG13, ALG3, ALOX5, ALPK3, ALYREF, AMACR, AMBRA1, AMD1, AMH, AMIGO2, AMOTL2, AMPD3, ANAPC10, ANAPC5, ANGPT1, ANGPTL2, ANGPTL4, ANK1, ANKRD13D, ANKRD28, ANLN, ANP32B, ANTXR1, ANXA1, ANXA2, ANXA4, ANXA9, AOPEP, AOX1, AP1G2, AP1M2, AP2B1, AP2M1, AP5Z1, APAF1, APH1A, APIP, APLP2, APOA1, APOA5, APOL1, APOL2, APP, AQP1, AQP7, AR, ARF4, ARFIP2, ARG2, ARHGAP12, ARHGAP4, ARHGAP5, ARHGDIA, ARHGEF2, ARHGEF40, ARHGEF7, ARID3B, ARID5A, ARIH1, ARL4A, ARL4C, ARMCX1, ARMCX3, ARPP19, ARRB1, ARRDC3, ARSK, ART5, ASAP2, ASCL2, ASNS, ASPM, ASTE1, ASXL1, ATAD2, ATF5, ATF7IP, ATG16L2, ATG4A, ATM, ATP13A3, ATP2A2, ATP2B1, ATP2B4, ATP4A, ATP5F1B, ATP5F1D, ATP5PD, ATP6V0B, ATP6V0E1, ATP6V1A, ATP6V1G1, ATP8A1, ATP8A2, ATP9A, ATR, ATRN, ATXN7, AURKA, AZGP1, B3GNT3, B3GNT4, B3GNT5, B4GALT1, BACE1, BAG3, BAG4, BAIAP2, BAMBI, BARD1, BASP1, BBOX1, BCAM, BCAP31, BCAR1, BCHE, BCL2, BCL2A1, BCL2L1, BCL2L11, BCR, BDH2, BDNF, BEND4, BEST3, BEX1, BHLHE22, BID, BIK, BIRC5, BLK, BLOC1S2, BMP2, BNIP2, BNIP3L, BPGM, BPI, BPIFA1, BPNT1, BRCA1, BRD2, BRK1, BRSK2, BST2, BTG1, BTG2, BTK, BTN3A1, BTN3A2, BTNL9, BUB1, BUB1B, C11orf96, C12orf57, C14orf39, C1QBP, C1QTNF12, C1S, C1orf216, C1orf54, C3, C4BPB, C6, C8G, CA13, CA5A, CABIN1, CACNA1D, CACNG3, CAD, CADM1, CADM4, CALB2, CALCRL, CALM2, CALU, CAMK2N1, CAMK2N2, CAMK4, CAMP, CANX, CAPN2, CARS2, CASK, CASP1, CASP10, CASP3, CASP8, CASP9, CAVIN3, CBFA2T3, CBR3, CBX6, CCDC125, CCDC160, CCDC170, CCDC47, CCHCR1, CCL2, CCL20, CCL22, CCL26, CCL28, CCL4, CCL7, CCL8, CCN2, CCNA2, CCNB1, CCNB2, CCND1, CCND2, CCNG2, CCNH, CCNI, CCNO, CCT7, CD14, CD151, CD164, CD19, CD24, CD274, CD276, CD2AP, CD38, CD3D, CD3E, CD40LG, CD44, CD48, CD63, CD68, CD69, CD74, CD80, CD83, CD86, CD8B, CD9, CD96, CDC123, CDC14A, CDC14B, CDC16, CDC20, CDC25C, CDC26, CDC37, CDC42, CDC42EP3, CDC42EP5, CDC42SE1, CDC6, CDCA3, CDCA7, CDH1, CDH13, CDH2, CDH5, CDK1, CDK10, CDK14, CDK2, CDK4, CDK5, CDK5R1, CDK5RAP2, CDK6, CDK7, CDK8, CDK9, CDKL5, CDKN1A, CDKN1B, CDKN1C, CDKN2C, CDKN3, CDO1, CDX1, CEBPB, CEBPD, CELA1, CEMIP, CENPA, CENPE, CENPI, CENPL, CEP78, CEPT1, CERK, CERS6, CERT1, CES1, CETN1, CETN2, CETP, CFB, CFD, CFL1, CFLAR, CFP, CGA, CHD3, CHD9, CHEK2, CHGA, CHL1, CHML, CHMP2A, CHMP3, CHRND, CHST15, CHTOP, CHUK, CIDEC, CIP2A, CIRBP, CISH, CITED1, CKB, CKM, CKS1B, CKS2, CLCA2, CLCN4, CLCN6, CLDN1, CLDN10, CLEC10A, CLEC11A, CLIC4, CLMB, CLN3, CLPTM1L, CLRN3, CLTB, CLU, CMTM5, CNBP, CNDP1, CNKSR1, CNN3, CNNM2, CNOT3, CNPY3, CNTNAP2, COBL, COG7, COL14A1, COL1A1, COL1A2, COL27A1, COL3A1, COL4A1, COL4A3, COL4A5, COL4A6, COL6A1, COL8A1, COL9A2, COL9A3, COLQ, COMP, COQ4, COQ9, CORIN, COX17, COX6B2, COX7B, CP, CPA3, CPD, CPE, CPM, CPSF6, CPT1A, CPXM1, CRABP1, CREB1, CREBL2, CREM, CRHBP, CRIM1, CRIPTO, CRISP2, CRISPLD2, CRK, CRLS1, CRP, CRTAP, CRYBB1, CS, CSE1L, CSF1, CSF1R, CSF2, CSF2RA, CSGALNACT1, CSK, CSNK1A1L, CSNK1G1, CSNK1G3, CSNK2A1, CSPG5, CSRNP3, CSRP1, CSTB, CSTF1, CTBP2, CTDSP2, CTNNA1, CTNNB1, CTNND1, CTPS1, CTSD, CTSE, CTSF, CTSS, CTSV, CTTN, CUBN, CUX1, CXCL10, CXCL11, CXCL12, CXCL13, CXCL14, CXCL2, CXCL3, CXCL5, CXCL6, CXCL8, CXCR1, CXCR2, CYB561A3, CYB5R3, CYBA, CYFIP1, CYFIP2, CYLD, CYP1B1, CYP26A1, CYP26C1, CYP2B6, CYP2E1, CYP46A1, CYTH2, CYTH3, DAB1, DAB2, DAD1, DBF4, DBNDD1, DBP, DCAKD, DCBLD2, DCN, DCP2, DCX, DDB2, DDIT3, DDIT4, DDR1, DDR2, DDX10, DDX11, DDX31, DDX3Y, DDX46, DDX59, DEFB118, DEK, DERL1, DGAT2, DHFR, DHH, DHX35, DIAPH1, DKK1, DKK2, DKK4, DLAT, DLEC1, DLG1, DLG4, DLG5, DLK1, DLX3, DLX5, DMC1, DMP1, DNA2, DNAAF2, DNAH1, DNAH2, DNAI3, DNAJA3, DNAJA4, DNAJB14, DNAJB4, DNAJC22, DNAJC6, DNASE2B, DNM1L, DNMBP, DNMT3B, DNTT, DOCK1, DOCK10, DPF1, DPT, DPY19L1, DPYD, DPYSL3, DRAP1, DRG1, DSE, DSG1, DSG2, DSP, DTL, DUSP1, DUSP16, DUSP8, DYNC1H1, DYNLRB1, DZIP3, E2F1, E2F2, EAPP, EBF2, EBPL, ECD, ECM1, ECPAS, EDNRB, EDRF1, EEF1A2, EEF1D, EEF1G, EEF2, EFNA1, EFTUD2, EGF, EGFR, EGLN1, EGLN2, EGLN3, EGR1, EGR2, EGR3, EIF1AX, EIF1AY, EIF2A, EIF3C, EIF3H, EIF3M, EIF4A1, EIF4A3, EIF4B, EIF4E2, EIF4G3, EIF5, EIF5A, EIF6, ELAC1, ELANE, ELF3, ELL2, ELN, ELOA, ELOVL5, ELOVL6, EMC2, EMC3, EMC7, EMID1, EMP1, EMP2, EMP3, ENAM, ENC1, ENDOD1, ENO1, ENPP2, ENPP3, ENTPD5, EP300, EPB41, EPB41L1, EPB41L3, EPCAM, EPHA2, EPHA3, EPHB2, EPHB3, EPHX2, EPOR, EPRS1, EPSTI1, ERBB4, ERC1, ERCC1, ERCC4, ERRFI1, ESD, ETNK1, ETS1, EVA1B, EXOC5, EXOSC8, EZH2, EZR, F10, F11R, F13A1, F2, F2R, F2RL1, F3, F7, F8A1, FAM135B, FAM13A, FAM168B, FAM20C, FAM53B, FANCA, FANCL, FAR2, FARSB, FASLG, FASN, FBLN1, FBXL5, FBXO15, FBXO2, FBXO32, FBXW10, FCER2, FCGR1A, FCGR2A, FCGR3A, FCGRT, FCHO1, FCRLA, FDPS, FEN1, FERMT1, FGA, FGD2, FGF14, FGFR1, FGG, FGL1, FKBP11, FLRT3, FMO2, FNBP1L, FNBP4, FOLR1, FOS, FOSL2, FOXA1, FOXM1, FOXO6, FRAT1, FRS2, FRS3, FRZB, FST, FSTL1, FUBP1, FUT3, FUT6, FUT9, FXR1, FXYD3, FYB1, FZD2, FZD5, G3BP1, GAA, GABBR1, GABPB2, GABRA5, GAD2, GADD45A, GADD45B, GAGE5, GAL, GAL3ST1, GALM, GALNT14, GALNT2, GALNT3, GALNT4, GALNT5, GALNT6, GALT, GAMT, GAPDH, GAREM2, GAS1, GAS6, GATA1, GATA2, GATA3, GATA4, GBE1, GBP1, GCC2, GCH1, GCK, GCLM, GDF10, GDF15, GDF3, GDNF, GET3, GFI1, GGA2, GGTLC2, GINS2, GJA1, GJB2, GJC1, GK, GLB1L2, GLE1, GLIPR1, GLRA2, GLRX, GLS, GLTP, GLUD2, GLUL, GM2A, GMDS, GNA12, GNA13, GNA15, GNAI3, GNAL, GNAS, GNB1, GNB5, GNG10, GNG7, GNGT1, GNS, GOLGA1, GOLPH3, GP1BA, GP2, GPC3, GPC4, GPC6, GPI, GPR63, GPR83, GREB1, GRHL3, GRIN1, GRK5, GRK6, GRM5, GRM7, GRN, GSK3B, GSTA4, GSTCD, GSTM3, GSTM4, GSTT1, GSTZ1, GSX1, GTPBP8, GTSE1, GUK1, GUSB, GYPA, GZMA, H1-0, H1-2, H1-4, H2AC18, H2AX, H2AZ1, H2AZ2, H2BC21, H4C16, HACD2, HADH, HAND1, HAS2, HAT1, HAUS2, HAUS3, HBB, HCK, HCN4, HCRTR1, HDAC1, HDAC2, HDAC6, HDC, HDHD2, HEG1, HERC5, HERPUD1, HES1, HES5, HGF, HHIP, HHLA1, HIF1A, HIP1, HIPK2, HJURP, HLA-DMA, HLA-DMB, HLA-DOA, HLA-DQB1, HLA-DRB1, HLA-DRB4, HMG20B, HMGB1, HMGB2, HMGB3, HMGCR, HMGN2, HMOX1, HNF1B, HNRNPD, HNRNPDL, HNRNPH1, HOMER1, HOXA10, HOXA9, HOXB6, HOXC13, HOXC6, HP, HPGD, HPRT1, HRAS, HRH3, HROB, HS3ST3A1, HS3ST5, HSD11B1, HSD11B2, HSD17B2, HSD17B4, HSD3B1, HSF2, HSP90AA1, HSPA14, HSPA1A, HSPA2, HSPA4, HSPA5, HSPA6, HSPA8, HSPB1, HSPE1, HTR1A, HTR3C, HTRA1, HUS1, IAPP, IARS1, IARS2, IBSP, ICA1, ICAM2, ICAM3, ICAM5, ID1, ID2, ID4, IDH2, IDH3A, IDH3B, IDI1, IDO1, IDUA, IER2, IER3, IFI16, IFI27L2, IFI30, IFI44, IFI6, IFIT1, IFIT2, IFIT3, IFITM1, IFITM10, IFITM3, IFNAR1, IFNG, IFNGR1, IGF1R, IGF2, IGF2R, IGFBP5, IGSF10, IGSF3, IK, IKBKG, IL10RA, IL11RA, IL12A, IL12B, IL13RA2, IL16, IL17RA, IL17RC, IL1A, IL1B, IL1R1, IL2, IL22RA2, IL23A, IL2RA, IL2RB, IL3, IL33, IL33R, IL36B, IL3RA, IL4R, IL6, IL6ST, IMMP1L, IMPA1, IMPACT, INF2, INHBA, INHBB, INMT, INPP4B, INS, INSIG1, INSL5, INSM2, INTS7, IPCEF1, IQGAP1, IQGAP2, IRAG2, IRF1, IRF4, IRF7, IRF8, IRF9, IRX1, ISCA1, ISG15, ISLR, ITGA1, ITGA2, ITGA5, ITGAD, ITGAM, ITGAV, ITGB1, ITGB1BP1, ITGB2, ITGB5, ITGB8, ITM2A, ITPKB, ITPR1, ITPR2, ITPRID2, ITSN1, JADE3, JAK1, JAK3, JAM3, JCHAIN, JUN, JUNB, JUP, KARS1, KAT7, KCNAB1, KCNE3, KCNH8, KCNK2, KCNMB2, KCNN4, KCNV1, KCTD20, KCTD7, KDELR3, KDM2B, KDM6A, KHDRBS3, KHNYN, KHSRP, KIAA0319L, KIF16B, KIF20A, KIF2C, KIF5B, KIFC1, KITLG, KLB, KLF1, KLF10, KLF5, KLF6, KLF7, KLHDC3, KLHDC7B, KLHL28, KLHL7, KLHL9, KLK1, KMT2A, KPNA2, KPNA6, KPNB1, KRAS, KRT14, KRT18, KRT19, KRT27, KRTAP5-9, KTN1, KYAT1, KYNU, LAGE3, LALBA, LAMB2, LAMB3, LAMC2, LAMTOR3, LANCL1, LAP3, LARP1, LARP6, LATS2, LBP, LCE3C, LCK, LCN2, LDHA, LDLR, LDOC1, LECT2, LEPR, LGALS1, LGALS3, LGALS8, LGMN, LHB, LHX3, LHX6, LIG4, LIMCH1, LIN28A, LIPA, LIPC, LMAN2, LMBR1L, LMLN, LMNB2, LMO4, LMO7, LNPEP, LOXL4, LPCAT3, LPCAT4, LPIN1, LPO, LPXN, LRATD2, LRFN5, LRIG1, LRIG3, LRP6, LRP8, LRRC23, LRRC34, LRRC8A, LRRC8D, LRRN2, LSAMP, LSM5, LSM7, LSP1, LTF, LUM, LURAP1L, LYPLA1, LYZ, MACIR, MACROH2A1, MAD1L1, MAD2L1, MAF, MAG, MAGED4B, MALT1, MAMLD1, MAN1A1, MAOB, MAP1B, MAP2K1, MAP2K2, MAP2K3, MAP2K4, MAP2K6, MAP2K7, MAP3K1, MAP3K10, MAP3K7, MAP3K8, MAP4, MAP4K4, MAP7, MAPK1, MAPK10, MAPK11, MAPK12, MAPK14, MAPK1IP1L, MAPK3, MAPK8, MAPK9, MAPT, MARCKS, MARCKSL1, MARCO, MARK3, MASP1, MASP2, MAT2A, MAX, MBD3, MBNL1, MBOAT2, MBP, MC1R, MC4R, MCC, MCM4, MCM5, MDFI, MDFIC, MDK, MDM2, MDM4, MED14, MED6, MEF2C, MEIS1, MELK, MEOX1, MERTK, MEST, METTL6, MEX3D, MFGE8, MFNG, MGAT4B, MGP, MICAL1, MICB, MID1, MIDN, MIEN1, MINPP1, MIPEP, MKI67, MKNK2, MLF1, MLF2, MLH3, MLLT10, MLLT6, MLST8, MLX, MLXIP, MME, MMP1, MMP2, MMP3, MMP9, MNAT1, MNDA, MNX1, MOB1A, MORC3, MOS, MOXD1, MPC1, MPHOSPH9, MPI, MPRIP, MPST, MPZL2, MRC2, MREG, MRI1, MRPL42, MRPL55, MRPL9, MRPS26, MS4A1, MSH5, MSI1, MSLN, MSRB1, MSRB2, MST1, MSTN, MT1G, MT1X, MTCL3, MTCP1, MTF2, MTHFD1, MTHFD2, MTOR, MTPN, MTSS1, MTX1, MUC12, MUCL1, MXD3, MXI1, MYADM, MYB, MYBBP1A, MYBL2, MYC, MYH1, MYH9, MYL4, MYLIP, MYO10, MYO1D, MYOF, NACA, NACC1, NAMPT, NAP1L1, NARF, NASP, NAT2, NAV3, NBN, NCAM2, NCAPD2, NCAPG, NCBP2, NCDN, NCF1, NCOA1, NCOA2, NCOR1, NCOR2, NDE1, NDP, NDRG1, NDUFA6, NDUFB2, NDUFS6, NEDD8, NEFH, NEIL2, NEK7, NET1, NEU3, NFE2, NFE2L1, NFIA, NFIX, NFKB2, NFKBIA, NFKBIE, NFYA, NGF, NHLH1, NID2, NIPAL2, NIPSNAP3B, NLE1, NLGN4X, NME4, NMT1, NNMT, NNT, NOC2L, NOCT, NOD1, NOL3, NOLC1, NOP14, NOP53, NOP56, NOS3, NPFF, NPM1, NPTX2, NPY1R, NR1D2, NR1H2, NR2E3, NR2F2, NR3C1, NR4A1, NR4A2, NR5A2, NRAS, NRF1, NRG4, NRIP1, NRIP3, NRK, NSF, NSG1, NSG2, NSL1, NT5C2, NT5DC2, NT5E, NTF4, NTM, NTN1, NTRK2, NTS, NUCB2, NUCLEOLIN, NUDT11, NUDT21, NUDT7, NUP153, NUP188, NUP42, NUP50, NUP98, NXPE4, OAF, OAS2, OAS3, OASL, OCIAD1, ODAD3, ODF2, OGG1, OLFM1, OLFML2A, OMD, ONECUT1, OPRPN, OPTN, OR1E2, OR2S2, OR5I1, OR5T3, OR6B2, ORAI1, ORC4, ORC6, OSBPL1A, OSGIN2, OTOP3, OVOL1, OXA1L, OXCT1, OXSM, OXTR, P2RY10, P4HA1, PABPC1, PABPC4, PABPN1, PADI2, PAFAH1B1, PAH, PAICS, PAIP1, PAK1, PAK4, PAK6, PALB2, PAN3, PAPOLA, PAPSS2, PARD6A, PARM1, PARP1, PARP12, PARP15, PATJ, PATZ1, PAX8, PCBD1, PCBD2, PCDH1, PCDHA7, PCDHB2, PCDHGA10, PCDHGA8, PCDHGB7, PCK2, PCLAF, PCLO, PCMT1, PCSK6, PDCD5, PDCD6IP, PDE1B, PDE2A, PDE3B, PDE4B, PDE8A, PDGFB, PDGFRA, PDGFRB, PDGFRL, PDHA1, PDHA2, PDHX, PDIA6, PDK1, PDK4, PDLIM2, PDPK1, PDPN, PDX1, PDZRN3, PECR, PEG10, PEMT, PER3, PEX11A, PF4, PFDN4, PFDN5, PFKFB1, PFKFB4, PFKM, PFN1, PGAM1, PGAM2, PGD, PGK1, PGLYRP1, PGPEP1, PGRMC1, PHB1, PHC1, PHGDH, PHKA1, PHLDB2, PHYKPL, PI4KA, PI4KB, PIAS4, PIERCE1, PIEZO1, PIGA, PIGC, PIGK, PIGN, PIGP, PIK3AP1, PIK3CA, PIK3CD, PIK3CG, PIK3R1, PIK3R3, PIK3R5, PIK3R6, PIKFYVE, PIP4K2A, PIP4K2B, PIP4P1, PIP5K1C, PITX2, PKD2, PKP4, PLA2G12A, PLA2G15, PLA2G5, PLAG1, PLAGL1, PLAUR, PLCB1, PLCB2, PLCG1, PLCG2, PLCH1, PLCL2, PLD1, PLD2, PLD6, PLEKHA5, PLEKHA8, PLET1, PLIN2, PLK1, PLK2, PLK4, PLPP1, PLPPR2, PLSCR4, PMAIP1, PMCH, PML, PMM1, PMM2, PMS1, PNMA2, PNPLA2, PNPLA4, POLD1, POLD3, POLD4, POLDIP3, POLH, POLR1G, POLR2D, POLR2E, POLR2G, POLR2H, POLR2L, POLR3F, POMT1, PON2, POPDC1, POR, POSTN, POU2F1, POU2F3, POU3F4, POU5F1, POU6F2, PPARD, PPBP, PPIF, PPIG, PPIH, PPM1F, PPM1H, PPOX, PPP1CC, PPP1R13B, PPP1R15A, PPP1R16B, PPP1R27, PPP1R3D, PPP1R9A, PPP2CA, PPP2R5A, PPP3CA, PPP6R3, PPY, PRC1, PRDM1, PRDX1, PRDX2, PRDX6, PREB, PREP, PRIM1, PRKAB1, PRKACA, PRKACG, PRKAG2, PRKAR2B, PRKCA, PRKCD, PRKCE, PRKCQ, PRKDC, PRKG2, PRLR, PROM1, PROSER1, PRP4K, PRPS1, PRRC1, PRRC2B, PRRC2C, PRRX1, PRSS23, PRSS3, PSAP, PSD3, PSEN1, PSENEN, PSG11, PSMB5, PSMB8, PSMC6, PSMD10, PSMD12, PSMD14, PSMD3, PTEN, PTGDS, PTGES, PTGFR, PTGIS, PTGR2, PTGS2, PTHLH, PTK2B, PTMA, PTP4A1, PTP4A2, PTP4A3, PTPN11, PTPN3, PTPRA, PTPRB, PTPRC, PTPRK, PTPRM, PTPRN2, PTTG1, PXN, QPRT, QSOX1, RAB20, RAB31, RAB32, RAB40C, RAB9A, RABGGTB, RAC1, RAC2, RAD1, RAD21, RAD50, RAD51, RAD51C, RAD52, RAD54L, RAF1, RALA, RALBP1, RALGAPA1, RALGPS2, RAMP1, RAMP3, RAN, RANBP9, RAPGEF2, RAPGEF3, RAPGEF4, RARA, RARB, RARG, RARRES1, RASA1, RASGRP1, RASIP1, RASSF5, RBBP4, RBL1, RBL2, RBM10, RBM33, RBM5, RBMS1, RBMXL1, RBPMS, RCAN3, RDX, RECK, REEP5, RELA, REN, REXO2, RFC3, RFC5, RFLNB, RGCC, RGS16, RGS19, RGS2, RHBDF2, RHOA, RHOB, RHOD, RHOG, RHOH, RHOQ, RIC8B, RIMS2, RIMS4, RIPK2, RIPOR2, RLBP1, RMND1, RNASEH2A, RND3, RNF126, RNF138, RNF141, RNF144A, RNF43, RNH1, RNPS1, RO60, ROCK1, ROR2, RORA, RPA1, RPE, RPE65, RPH3A, RPIA, RPL10A, RPL12, RPL13, RPL17, RPL22, RPL23A, RPL24, RPL31, RPL35, RPL36A, RPL5, RPN2, RPS15A, RPS19, RPS26, RPS3, RPS3A, RPS5, RPS6KA1, RPS6KA2, RPS6KC1, RRAGD, RRBP1, RRM1, RRS1, RSBN1, RSPO2, RSRC2, RTCA, RTN2, RXRB, S100A13, S100P, SAAL1, SAFB2, SAMD10, SAMHD1, SARS2, SBNO1, SCCPDH, SCG5, SCMH1, SCN1B, SCYL2, SDC4, SDCBP2, SEC24B, SEC24C, SEC61A1, SEC61B, SEC62, SECTM1, SEL1L, SEL1L3, SELENOW, SELL, SEMA5A, SENP3, SERP1, SERPINB1, SERPINB2, SERPINB8, SERPINF1, SERPINH1, SERTAD3, SESN1, SETBP1, SF3A1, SF3B4, SFMBT1, SFPQ, SFTPD, SGK1, SGSM2, SGTA, SH2B3, SH2D1A, SH2D3A, SH2D3C, SH3BGRL2, SH3GL2, SHC1, SHC2, SHC4, SHOC2, SHOX2, SHROOM3, SIDT1, SIGLEC1, SIGLEC10, SIRAL2, SIRPB1, SIRT1, SIRT3, SIT1, SKA2, SKAP2, SLA, SLAMF1, SLC10A1, SLC10A6, SLC12A2, SLC14A2, SLC15A4, SLC16A1, SLC16A10, SLC16A3, SLC1A4, SLC20A1, SLC22A15, SLC22A7, SLC23A2, SLC25A10, SLC25A13, SLC25A3, SLC25A44, SLC25A6, SLC26A9, SLC27A2, SLC27A5, SLC29A1, SLC29A4, SLC2A12, SLC2A2, SLC2A3, SLC30A3, SLC30A5, SLC31A1, SLC32A1, SLC35A1, SLC35B1, SLC37A3, SLC38A1, SLC38A3, SLC39A6, SLC3A1, SLC50A1, SLC66A3, SLC6A11, SLC6A12, SLC6A14, SLC6A19, SLC7A3, SLC7A5, SLC7A9, SLC9A6, SLCO1B3, SLFN12L, SLIT2, SLU7, SMAD1, SMAD4, SMARCA1, SMARCC1, SMC2, SMC3, SMG1, SMIM7, SMN1, SMO, SMS, SNAPC1, SNAPC5, SNCA, SNRNP35, SNRNP70, SNRPA1, SNRPD1, SNU13, SNUPN, SOAT1, SOD1, SOD2, SOS1, SOS2, SOWAHC, SOX10, SOX2, SOX4, SOX5, SOX7, SP8, SPA17, SPAG5, SPAG6, SPARC, SPATA12, SPATA13, SPCS2, SPCS3, SPEN, SPINK1, SPINT2, SPO11, SPOP, SPRR1B, SPRR2A, SPRR2F, SPRY1, SPRY2, SPRYD7, SPSB1, SPTAN1, SPTB, SQLE, SRC, SRD5A1, SRD5A3, SRF, SRGAP1, SRM, SRP72, SRPRA, SRSF11, SRSF7, SS18L2, SSBP1, SSC4D, SSPN, SSRP1, SSTR4, ST14, ST3GAL6, ST6GALNAC4, ST6GALNAC5, STAC, STAG1, STAM2, STARD10, STAT1, STAT3, STAT6, STBD1, STC1, STEAP2, STK17A, STK17B, STK26, STK4, STMN1, STMP1, STUB1, STX12, STX18, STX1A, STX4, STX6, STXBP3, SUCNR1, SUFU, SULF1, SULT2B1, SUMO2, SUMO3, SUPT4H1, SUSD6, SUV39H2, SVIL, SYBU, SYCP2, SYNCRIP, SYNE1, SYNJ2, SYNPR, SYP, SYPL1, TACC2, TACR1, TADA3, TAF10, TAF2, TAGLN2, TAL1, TANK, TAOK1, TAP1, TAS2R1, TAS2R60, TASOR2, TBC1D9, TBCA, TBK1, TBL1X, TBPL2, TBR1, TBX3, TBXA2R, TCEAL1, TCF12, TCF15, TCF19, TCF21, TCF3, TCF4, TCF7, TCF7L2, TCHP, TCIRG1, TCTA, TDG, TEAD4, TENT2, TET1, TEX10, TF, TFDP1, TFF1, TFRC, TGFA, TGFB1, TGFBI, TGFBR3, THAP12, THBS2, THBS4, THEMIS2, THG1L, THOC2, THRB, THRSP, THY1, TIA1, TIAM1, TICAM1, TIMM44, TIMP1, TIMP2, TIPARP, TKTL1, TLE1, TLE5, TLR1, TLR4, TLR6, TLR7, TM4SF1, TM4SF4, TMBIM6, TMED10, TMED2, TMEM119, TMEM181, TMEM242, TMEM38B, TMEM43, TMEM45A, TMEM86B, TMPRSS4, TMSB4X, TMT1B, TNF, TNFAIP3, TNFAIP8, TNFRSF10C, TNFRSF12A, TNFRSF8, TNFRSF9, TNFSF10, TNFSF11, TNFSF4, TNFSF9, TNK1, TNKS2, TNN, TNNC2, TNS1, TNS3, TOMM6, TOP1MT, TOP2A, TOR4A, TOX, TP53BP2, TP53I3, TP63, TPD52, TPD52L1, TPM1, TPST1, TPT1, TPTE, TRAF3, TRAP1, TRAPPC4, TRH, TRIB1, TRIB3, TRIM21, TRIM25, TRIM32, TRIO, TRIOBP, TRIP10, TRIP13, TRIP6, TRIR, TRMT1, TRMT2A, TRMU, TRO, TRPV2, TSC2, TSC22D1, TSC22D2, TSC22D3, TSHZ2, TSKU, TSPAN11, TSPAN31, TSPAN7, TTC12, TTC19, TTC9, TTK, TTLL5, TTPA, TTR, TTYH3, TUBA1A, TUBA1B, TUBA4B, TUBB2A, TUBB3, TUBB6, TUBG2, TUFM, TWIST1, TWIST2, TXK, TXN, TXNDC5, TXNDC9, TXNIP, TYK2, TYMS, TYR, TYRO3, UAP1, UBA2, UBA7, UBD, UBE2D1, UBE2D3, UBE2E3, UBE2H, UBE2N, UBTF, UCHL1, UCP1, UCP2, UFL1, UGCG, UGT1A10, UGT2B11, UGT2B15, UGT2B7, UHRF1, ULK1, UNC13B, UNC5B, UNC5D, UNG, UPF3B, UPP1, UPP2, UQCR10, UQCR11, UQCRC2, URB2, UROS, USB1, USH1C, USP13, USP18, USP2, USP25, UTRN, UVRAG, VAMP5, VAV1, VCAM1, VCAN, VDAC3, VEGFA, VEGFC, VEZF1, VGLL1, VLDLR, VPS36, VRK3, VSNL1, VSX1, WARS1, WARS2, WASL, WDR33, WDR74, WDR77, WDTC1, WEE1, WFDC2, WIPF2, WLS, WNT1, WNT4, WRAP73, WT1, WWTR1, XAF1, XCL1, XDH, XIAP, XK, XPC, XPO1, XPR1, YAP1, YBX3, YES1, YIF1A, YRDC, YTHDC1, YWHAH, YWHAQ, YWHAZ, YY1, YY1AP1, ZAP70, ZBED1, ZBTB10, ZBTB12, ZBTB22, ZBTB32, ZBTB48, ZBTB7A, ZC3H12A, ZC3H14, ZC3H18, ZC3H4, ZCCHC24, ZEB1, ZFAND5, ZFP3, ZFP36, ZFP36L1, ZFPM2, ZMAT3, ZMYND8, ZNF117, ZNF148, ZNF174, ZNF185, ZNF207, ZNF239, ZNF346, ZNF354B, ZNF438, ZNF44, ZNF521, ZNF544, ZNF546, ZNF566, ZNF570, ZNF613, ZNF614, ZNF655, ZNF721, ZNF787, ZSCAN21, ZWILCH, ZYX
